Paper: PMC8911537
Source: Rummagene, which extracts columns of genes from supplementary tables. Genes are given as human symbols even where the study used another organism, and not in the table's order.

Column: fimmu-13-834595.nxml--GSE147352_1
Caption: M1 (IL12A, TNF, NOS2, PTGS2), and M2 (IL10, CCL163, TGFB1, CSF1R) (21) (Figure 7A; **Table 2**)  The correlation coefficient analysis between MXRA8 and phenotype macrophage markers in the GEO datasetsGene nameIL12ATNFCSF1RPTGS2IL10AIF1
Genes (6): CSF1R, IL10, IL12A, NOS2, PTGS2, TGFB1

Column: fimmu-13-834595.nxml--Unnamed_5
Genes (6): AIF1, CSF1R, IL10, IL12A, PTGS2, TNF

Column: Table_1.xlsx-Sheet1-Genes
Caption: repositories. The names of the repository/repositories and accession number(s) can be found in the article/**Supplementary Material**  45 DEGs were significantly correlated with the OS of glioma patients  Click here for additional data file
Genes (41): AEBP1, BASP1, BCHE, BST1, BTN3A2, C1orf94, CACNA2D2, CALCRL, CALN1, CENPA, CHIC2, CHRD, CLEC5A, CSRNP3, DPYSL3, EN1, FABP6, FCGR2B, HCRTR1, HOXD10, HOXD3, ITGB8, KIF20A, LAX1, MTHFD2, MXRA8, MYD88, NUAK2, OSMR, OTP, PPP1R1C, PRRX1, RAB42, RRM2, SGO1, SLC40A1, SMC4, SPHKAP, SPP1, STEAP3, TTK
